Paper: PMC8261504 (part 182 of 183)
Source: Rummagene, which extracts columns of genes from supplementary tables. Genes are given as human symbols even where the study used another organism, and not in the table's order.

Column: ADVS-8-2101458-s006.xlsx-S_Table_8_1_TCGA-Unnamed_1634
Caption: Supporting Table 8.1  Click here for additional data file
Genes (5): BCL7B, BZW1, IRF3, ST6GALNAC6, TOB2

Column: ADVS-8-2101458-s006.xlsx-S_Table_8_1_TCGA-Unnamed_1635
Caption: Supporting Table 8.1  Click here for additional data file
Genes (7): ADHFE1, DYNC1H1, NADK, NFIB, PIP5KL1, TAF9, UST

Column: ADVS-8-2101458-s006.xlsx-S_Table_8_1_TCGA-Unnamed_1636
Caption: Supporting Table 8.1  Click here for additional data file
Genes (7): ASB6, ATF7IP, BAG5, CRKL, GDAP1, MTMR2, PCYT1A

Column: ADVS-8-2101458-s006.xlsx-S_Table_8_1_TCGA-Unnamed_1637
Caption: Supporting Table 8.1  Click here for additional data file
Genes (7): AGK, BCL2L15, EIF4E2, GABBR1, LSS, UCK1, ZC2HC1A

Column: ADVS-8-2101458-s006.xlsx-S_Table_8_1_TCGA-Unnamed_1638
Caption: Supporting Table 8.1  Click here for additional data file
Genes (7): AK8, CA13, CD96, DELE1, EPC2, SLC35F2, UBE2G1

Column: ADVS-8-2101458-s006.xlsx-S_Table_8_1_TCGA-Unnamed_1639
Caption: Supporting Table 8.1  Click here for additional data file
Genes (7): CA2, FAM107A, HNRNPD, OBP2B, POLR2D, SMIM11, SOCS3

Column: ADVS-8-2101458-s006.xlsx-S_Table_8_1_TCGA-Unnamed_1640
Caption: Supporting Table 8.1  Click here for additional data file
Genes (7): ACTR3, ARID4B, CTSO, IDNK, LOXL4, NECAB1, SARDH

Column: ADVS-8-2101458-s006.xlsx-S_Table_8_1_TCGA-Unnamed_1641
Caption: Supporting Table 8.1  Click here for additional data file
Genes (7): CDC16, CTTN, FCN1, LYST, PYCARD, RIMS2, TTC7A

Column: ADVS-8-2101458-s006.xlsx-S_Table_8_1_TCGA-Unnamed_1642
Caption: Supporting Table 8.1  Click here for additional data file
Genes (7): CASP3, LY6E, RBM18, SOHLH1, SYK, TAF12, TENT5B

Column: ADVS-8-2101458-s006.xlsx-S_Table_8_1_TCGA-Unnamed_1643
Caption: Supporting Table 8.1  Click here for additional data file
Genes (7): LHX3, LIG1, MAP2K2, OR4F21, PITPNB, RDH10, USP7

Column: ADVS-8-2101458-s006.xlsx-S_Table_8_1_TCGA-Unnamed_1644
Caption: Supporting Table 8.1  Click here for additional data file
Genes (7): CADM4, CYB5B, GINS3, IRF5, LCN15, SNRK, TDRP

Column: ADVS-8-2101458-s006.xlsx-S_Table_8_1_TCGA-Unnamed_1645
Caption: Supporting Table 8.1  Click here for additional data file
Genes (7): CASD1, MFHAS1, RBBP8, RNF208, SNAPC2, TPO, VIPAS39

Column: ADVS-8-2101458-s006.xlsx-S_Table_8_1_TCGA-Unnamed_1646
Caption: Supporting Table 8.1  Click here for additional data file
Genes (7): ARFGAP2, DOCK5, ENTPD8, POLE2, RORB, RPS24, SOX7

Column: ADVS-8-2101458-s006.xlsx-S_Table_8_1_TCGA-Unnamed_1647
Caption: Supporting Table 8.1  Click here for additional data file
Genes (7): CSF2RA, ELK3, GIP, GNAQ, MTUS1, PXK, SLC13A1

Column: ADVS-8-2101458-s006.xlsx-S_Table_8_1_TCGA-Unnamed_1648
Caption: Supporting Table 8.1  Click here for additional data file
Genes (7): APTX, ARSH, MBOAT2, POLR3G, PSD3, VPS54, ZNF574

Column: ADVS-8-2101458-s006.xlsx-S_Table_8_1_TCGA-Unnamed_1649
Caption: Supporting Table 8.1  Click here for additional data file
Genes (6): BTK, FRMPD4, HAPLN2, KRT40, REEP4, ZNF704

Column: ADVS-8-2101458-s006.xlsx-S_Table_8_1_TCGA-Unnamed_1650
Caption: Supporting Table 8.1  Click here for additional data file
Genes (7): ABCC2, EXOSC8, NSMCE4A, NUFIP1, TLR8, TNFRSF10B, WBP4

Column: ADVS-8-2101458-s006.xlsx-S_Table_8_1_TCGA-Unnamed_1651
Caption: Supporting Table 8.1  Click here for additional data file
Genes (6): EMID1, FGGY, HDAC3, SCARB2, TNFRSF10D, TXNRD3

Column: ADVS-8-2101458-s006.xlsx-S_Table_8_1_TCGA-Unnamed_1652
Caption: Supporting Table 8.1  Click here for additional data file
Genes (7): CFAP47, CMKLR2, CYB561, FBXW11, HSP90AA1, PCMTD1, TNFRSF10A

Column: ADVS-8-2101458-s006.xlsx-S_Table_8_1_TCGA-Unnamed_1653
Caption: Supporting Table 8.1  Click here for additional data file
Genes (7): FABP5, INTS9, LPAR5, LUC7L2, NYX, SERTAD2, ZNF195

Column: ADVS-8-2101458-s006.xlsx-S_Table_8_1_TCGA-Unnamed_1654
Caption: Supporting Table 8.1  Click here for additional data file
Genes (7): ABCC10, B9D2, KIF13B, MTMR12, NAA10, PORCN, R3HCC1L

Column: ADVS-8-2101458-s006.xlsx-S_Table_8_1_TCGA-Unnamed_1655
Caption: Supporting Table 8.1  Click here for additional data file
Genes (5): CELA1, GLOD5, MCM3AP, NELFA, USP3

Column: ADVS-8-2101458-s006.xlsx-S_Table_8_1_TCGA-Unnamed_1656
Caption: Supporting Table 8.1  Click here for additional data file
Genes (6): DDX39A, LRRIQ3, MAN2A2, MGME1, MORF4L2, PAGE4

Column: ADVS-8-2101458-s006.xlsx-S_Table_8_1_TCGA-Unnamed_1657
Caption: Supporting Table 8.1  Click here for additional data file
Genes (7): DRC8, ELOVL5, FOXM1, PLAT, RANBP1, SOX2, USP27X

Column: ADVS-8-2101458-s006.xlsx-S_Table_8_1_TCGA-Unnamed_1658
Caption: Supporting Table 8.1  Click here for additional data file
Genes (7): DCTD, INHBB, MYOD1, PCMTD1, PTGS1, SIM2, XAGE2

Column: ADVS-8-2101458-s006.xlsx-S_Table_8_1_TCGA-Unnamed_1659
Caption: Supporting Table 8.1  Click here for additional data file
Genes (6): NCK1, PRKRA, RB1CC1, TBC1D19, TLN1, XAGE1A

Column: ADVS-8-2101458-s006.xlsx-S_Table_8_1_TCGA-Unnamed_1660
Caption: Supporting Table 8.1  Click here for additional data file
Genes (6): EXT1, GATA4, NOP10, PAGE5, RPL27, USP22

Column: ADVS-8-2101458-s006.xlsx-S_Table_8_1_TCGA-Unnamed_1661
Caption: Supporting Table 8.1  Click here for additional data file
Genes (6): D2HGDH, GJB1, NAMPT, PDE7A, PFKFB2, SMG8

Column: ADVS-8-2101458-s006.xlsx-S_Table_8_1_TCGA-Unnamed_1662
Caption: Supporting Table 8.1  Click here for additional data file
Genes (7): AP1G1, DDI2, DSC3, NHSL2, NUSAP1, SLC51A, TRPA1

Column: ADVS-8-2101458-s006.xlsx-S_Table_8_1_TCGA-Unnamed_1663
Caption: Supporting Table 8.1  Click here for additional data file
Genes (7): BEST4, CDC6, HNRNPA3, P2RX3, POU3F4, SLC10A5, SNAPIN

Column: ADVS-8-2101458-s006.xlsx-S_Table_8_1_TCGA-Unnamed_1664
Caption: Supporting Table 8.1  Click here for additional data file
Genes (7): AAR2, APPBP2, PIGB, SLC35A3, SNX16, TP53INP2, ZNF711

Column: ADVS-8-2101458-s006.xlsx-S_Table_8_1_TCGA-Unnamed_1665
Caption: Supporting Table 8.1  Click here for additional data file
Genes (7): AZIN1, FAM133A, FARP2, NT5C, PABIR1, RBIS, RBM18

Column: ADVS-8-2101458-s006.xlsx-S_Table_8_1_TCGA-Unnamed_1666
Caption: Supporting Table 8.1  Click here for additional data file
Genes (6): ARID4B, CFAP418, GMPS, HES1, MANBA, TNMD

Column: ADVS-8-2101458-s006.xlsx-S_Table_8_1_TCGA-Unnamed_1667
Caption: Supporting Table 8.1  Click here for additional data file
Genes (7): ANKRD46, FBF1, GPRASP2, HMGCL, PDSS1, RNF138, UBE2D3

Column: ADVS-8-2101458-s006.xlsx-S_Table_8_1_TCGA-Unnamed_1668
Caption: Supporting Table 8.1  Click here for additional data file
Genes (6): ARL2BP, CA5B, COG1, NOP14, TCEAL3, ZNF706

Column: ADVS-8-2101458-s006.xlsx-S_Table_8_1_TCGA-Unnamed_1669
Caption: Supporting Table 8.1  Click here for additional data file
Genes (6): ARHGAP4, CDC5L, DIDO1, H2BW2, PHF21A, RRM2B

Column: ADVS-8-2101458-s006.xlsx-S_Table_8_1_TCGA-Unnamed_1670
Caption: Supporting Table 8.1  Click here for additional data file
Genes (6): FAM219B, ICE1, LRP12, NSFL1C, PAK3, SFTPC

Column: ADVS-8-2101458-s006.xlsx-S_Table_8_1_TCGA-Unnamed_1671
Caption: Supporting Table 8.1  Click here for additional data file
Genes (5): ANGPT1, CTH, MYO10, NEIL1, TYROBP

Column: ADVS-8-2101458-s006.xlsx-S_Table_8_1_TCGA-Unnamed_1672
Caption: Supporting Table 8.1  Click here for additional data file
Genes (6): GRIA3, MLLT10, RERE, TADA1, TNFRSF11B, TP53

Column: ADVS-8-2101458-s006.xlsx-S_Table_8_1_TCGA-Unnamed_1673
Caption: Supporting Table 8.1  Click here for additional data file
Genes (6): FBXO32, PLCE1, PROSER1, QSOX1, SH2D1A, VCAM1

Column: ADVS-8-2101458-s006.xlsx-S_Table_8_1_TCGA-Unnamed_1674
Caption: Supporting Table 8.1  Click here for additional data file
Genes (6): ACLY, CKB, GSDMC, HMGA2, PRR32, TGIF1

Column: ADVS-8-2101458-s006.xlsx-S_Table_8_1_TCGA-Unnamed_1675
Caption: Supporting Table 8.1  Click here for additional data file
Genes (5): BPNT1, OCRL, PTBP3, RECQL5, TMX3

Column: ADVS-8-2101458-s006.xlsx-S_Table_8_1_TCGA-Unnamed_1676
Caption: Supporting Table 8.1  Click here for additional data file
Genes (6): CEP57L1, DHX32, EEF1D, IFT74, SASH3, SMC1A

Column: ADVS-8-2101458-s006.xlsx-S_Table_8_1_TCGA-Unnamed_1677
Caption: Supporting Table 8.1  Click here for additional data file
Genes (6): ADD3, BCORL1, DMKN, NCAPG2, TEX30, ZFTRAF1

Column: ADVS-8-2101458-s006.xlsx-S_Table_8_1_TCGA-Unnamed_1678
Caption: Supporting Table 8.1  Click here for additional data file
Genes (5): CXADR, DDA1, LRRC24, MAB21L2, PABIR3

Column: ADVS-8-2101458-s006.xlsx-S_Table_8_1_TCGA-Unnamed_1679
Caption: Supporting Table 8.1  Click here for additional data file
Genes (6): CFAP20DC, FHL1, IL17RC, MRPL39, SSR2, ZNF250

Column: ADVS-8-2101458-s006.xlsx-S_Table_8_1_TCGA-Unnamed_1680
Caption: Supporting Table 8.1  Click here for additional data file
Genes (6): ADGRG4, ATF6, DOCK8, NDUFS5, SERPINB6, SLC19A1

Column: ADVS-8-2101458-s006.xlsx-S_Table_8_1_TCGA-Unnamed_1681
Caption: Supporting Table 8.1  Click here for additional data file
Genes (6): BRS3, COA7, NCKAP1L, PLPP6, SMC4, TMEM254

Column: ADVS-8-2101458-s006.xlsx-S_Table_8_1_TCGA-Unnamed_1682
Caption: Supporting Table 8.1  Click here for additional data file
Genes (6): CASC3, CRYBG3, LURAP1L, SOX13, SPANXN1, VIPR1

Column: ADVS-8-2101458-s006.xlsx-S_Table_8_1_TCGA-Unnamed_1683
Caption: Supporting Table 8.1  Click here for additional data file
Genes (6): GCLC, HSFX1, IFNK, SMAGP, TMEM144, UBL4A

Column: ADVS-8-2101458-s006.xlsx-S_Table_8_1_TCGA-Unnamed_1684
Caption: Supporting Table 8.1  Click here for additional data file
Genes (6): CCDC170, IFT27, MAGEA9, NUDT2, POLR1D, SH3RF1

Column: ADVS-8-2101458-s006.xlsx-S_Table_8_1_TCGA-Unnamed_1685
Caption: Supporting Table 8.1  Click here for additional data file
Genes (5): ATP2B3, NCAPD3, RECK, RXRB, WDR13

Column: ADVS-8-2101458-s006.xlsx-S_Table_8_1_TCGA-Unnamed_1686
Caption: Supporting Table 8.1  Click here for additional data file
Genes (5): CNTNAP3, DUSP9, FBXO22, IARS1, PDGFRB

Column: ADVS-8-2101458-s006.xlsx-S_Table_8_1_TCGA-Unnamed_1687
Caption: Supporting Table 8.1  Click here for additional data file
Genes (5): EDAR, KAT6A, MMAB, PCYT2, SRPK3

Column: ADVS-8-2101458-s006.xlsx-S_Table_8_1_TCGA-Unnamed_1688
Caption: Supporting Table 8.1  Click here for additional data file
Genes (5): OPN1MW2, RAB22A, RNF141, RNMT, STAG3

Column: ADVS-8-2101458-s006.xlsx-S_Table_8_1_TCGA-Unnamed_1690
Caption: Supporting Table 8.1  Click here for additional data file
Genes (6): ANXA6, GATM, MAGEB2, PCSK5, PEBP1, SPRY3

Column: ADVS-8-2101458-s006.xlsx-S_Table_8_1_TCGA-Unnamed_1691
Caption: Supporting Table 8.1  Click here for additional data file
Genes (6): COQ7, DAPK1, P2RY8, TADA3, TFDP1, ZNF439

Column: ADVS-8-2101458-s006.xlsx-S_Table_8_1_TCGA-Unnamed_1693
Caption: Supporting Table 8.1  Click here for additional data file
Genes (5): FBXO45, HSPA8, MAP7D2, SORBS1, WWP2

Column: ADVS-8-2101458-s006.xlsx-S_Table_8_1_TCGA-Unnamed_1694
Caption: Supporting Table 8.1  Click here for additional data file
Genes (5): HABP4, IGSF22, POLR1B, RAB18, TIPRL

Column: ADVS-8-2101458-s006.xlsx-S_Table_8_1_TCGA-Unnamed_1695
Caption: Supporting Table 8.1  Click here for additional data file
Genes (6): CACNA1F, GSK3B, HS2ST1, MSLN, NIPSNAP3A, SH3BGRL

Column: ADVS-8-2101458-s006.xlsx-S_Table_8_1_TCGA-Unnamed_1696
Caption: Supporting Table 8.1  Click here for additional data file
Genes (6): ARG2, C22orf23, FSD1L, IPO9, POMK, SHROOM4

Column: ADVS-8-2101458-s006.xlsx-S_Table_8_1_TCGA-Unnamed_1697
Caption: Supporting Table 8.1  Click here for additional data file
Genes (6): ATF2, DTX3L, IQSEC2, MPP7, SLC12A7, ZNF618

Column: ADVS-8-2101458-s006.xlsx-S_Table_8_1_TCGA-Unnamed_1698
Caption: Supporting Table 8.1  Click here for additional data file
Genes (5): CARMIL1, CASP7, CD1D, CNTRL, UNC13B

Column: ADVS-8-2101458-s006.xlsx-S_Table_8_1_TCGA-Unnamed_1699
Caption: Supporting Table 8.1  Click here for additional data file
Genes (6): EIF3B, EIF3C, GSN, ITIH6, NFE2L2, RAVER1

Column: ADVS-8-2101458-s006.xlsx-S_Table_8_1_TCGA-Unnamed_1700
Caption: Supporting Table 8.1  Click here for additional data file
Genes (6): ADSS2, CD163L1, NUP58, PAGE3, PPP6R3, STOM

Column: ADVS-8-2101458-s006.xlsx-S_Table_8_1_TCGA-Unnamed_1701
Caption: Supporting Table 8.1  Click here for additional data file
Genes (6): AQP4, DAB2IP, FADS3, MRPL12, SPIN3, TXNL4A

Column: ADVS-8-2101458-s006.xlsx-S_Table_8_1_TCGA-Unnamed_1702
Caption: Supporting Table 8.1  Click here for additional data file
Genes (5): ACRV1, ARRB2, KLF3, OR1K1, SPIN2B

Column: ADVS-8-2101458-s006.xlsx-S_Table_8_1_TCGA-Unnamed_1704
Caption: Supporting Table 8.1  Click here for additional data file
Genes (6): BCL9, CERCAM, KCNJ15, P2RY4, PLEKHA5, SLC38A1

Column: ADVS-8-2101458-s006.xlsx-S_Table_8_1_TCGA-Unnamed_1705
Caption: Supporting Table 8.1  Click here for additional data file
Genes (6): BMP10, GATAD2A, IL2RG, PKN3, TCTA, TMEM121

Column: ADVS-8-2101458-s006.xlsx-S_Table_8_1_TCGA-Unnamed_1706
Caption: Supporting Table 8.1  Click here for additional data file
Genes (6): ADSS1, CCDC50, DOLPP1, EPHA4, PLCG2, RTL3

Column: ADVS-8-2101458-s006.xlsx-S_Table_8_1_TCGA-Unnamed_1708
Caption: Supporting Table 8.1  Click here for additional data file
Genes (5): BEX1, CD19, MSN, PLPP7, RPS19

Column: ADVS-8-2101458-s006.xlsx-S_Table_8_1_TCGA-Unnamed_1710
Caption: Supporting Table 8.1  Click here for additional data file
Genes (5): ARL6IP5, CFAP77, GLYATL1, RAD51AP1, TEX13A

Column: ADVS-8-2101458-s006.xlsx-S_Table_8_1_TCGA-Unnamed_1711
Caption: Supporting Table 8.1  Click here for additional data file
Genes (5): DDX5, GTF3C4, MORC4, PLP2, SIPA1L1

Column: ADVS-8-2101458-s006.xlsx-S_Table_8_1_TCGA-Unnamed_1713
Caption: Supporting Table 8.1  Click here for additional data file
Genes (5): HECTD1, KCNT1, SHKBP1, SNX4, TENM1

Column: ADVS-8-2101458-s006.xlsx-S_Table_8_1_TCGA-Unnamed_1717
Caption: Supporting Table 8.1  Click here for additional data file
Genes (5): AP1G1, CT45A5, NME1, PSIP1, RBM20

Column: ADVS-8-2101458-s006.xlsx-S_Table_8_1_TCGA-Unnamed_1718
Caption: Supporting Table 8.1  Click here for additional data file
Genes (5): C6, CCDC117, MAP4K5, MLLT3, SOX3

Column: ADVS-8-2101458-s006.xlsx-S_Table_8_1_TCGA-Unnamed_1720
Caption: Supporting Table 8.1  Click here for additional data file
Genes (5): CDKN2A, FYN, MAGEC2, RCAN3, TTC39C

Column: ADVS-8-2101458-s006.xlsx-S_Table_8_1_TCGA-Unnamed_1721
Caption: Supporting Table 8.1  Click here for additional data file
Genes (5): CDKN2B, CFAP43, CYB5R4, MYL6B, SLITRK4

Column: ADVS-8-2101458-s006.xlsx-S_Table_8_1_TCGA-Unnamed_1723
Caption: Supporting Table 8.1  Click here for additional data file
Genes (5): B4GALT1, EXOSC1, FRMD4B, GABRA3, ZNF750

Column: ADVS-8-2101458-s006.xlsx-S_Table_8_1_TCGA-Unnamed_1724
Caption: Supporting Table 8.1  Click here for additional data file
Genes (5): B3GNT3, BAG1, GMNN, MAP3K7, PDZD4

Column: ADVS-8-2101458-s006.xlsx-S_Table_8_1_TCGA-Unnamed_1725
Caption: Supporting Table 8.1  Click here for additional data file
Genes (5): L1CAM, LRP11, RBL2, SFXN4, SPATA31G1

Column: ADVS-8-2101458-s006.xlsx-S_Table_8_1_TCGA-Unnamed_1727
Caption: Supporting Table 8.1  Click here for additional data file
Genes (5): ATP1A2, CTAG2, MZB1, RAB35, TMEM135

Column: ADVS-8-2101458-s006.xlsx-S_Table_8_1_TCGA-Unnamed_1728
Caption: Supporting Table 8.1  Click here for additional data file
Genes (5): DDX3Y, DYNLT1, KLF9, MAP3K5, NT5C2

Column: ADVS-8-2101458-s006.xlsx-S_Table_8_1_TCGA-Unnamed_1729
Caption: Supporting Table 8.1  Click here for additional data file
Genes (5): ATL3, NMRK1, RBMY1A1, SPATA4, XPO7

Column: ADVS-8-2101458-s006.xlsx-S_Table_8_1_TCGA-Unnamed_1736
Caption: Supporting Table 8.1  Click here for additional data file
Genes (5): C5, CFHR1, MMGT1, OXNAD1, TSTD1

Column: ADVS-8-2101458-s006.xlsx-S_Table_8_1_TCGA-Unnamed_1737
Caption: Supporting Table 8.1  Click here for additional data file
Genes (5): AMBRA1, MEIS1, PCDHA2, PIK3CD, RPL12

Column: ADVS-8-2101458-s006.xlsx-S_Table_8_1_TCGA-Unnamed_1739
Caption: Supporting Table 8.1  Click here for additional data file
Genes (5): CYP39A1, NUDT2, RAB7B, STAG1, ZER1

Column: ADVS-8-2101458-s014.xlsx-S_Table_4_TCGA_Data-Unnamed_1
Caption: = 8 (tumor aggressive), and GS> = 9 (tumor most aggressive) (Tables S3 and **S4**)  Supporting Table 4  Click here for additional data file
Genes (384): ACOX2, ACSS1, ACTA2, ACTG2, ACTMAP, ADAMTS5, ADAT2, ADCY5, ADRA1A, AHNAK2, AKAP19, AKT1S1, ALKBH2, ANGPT1, ANKRD13B, ANKZF1, ANO5, ANO6, ANXA6, AOX1, APOBEC3C, AR, ARHGAP20, ARHGDIA, ARHGEF26, ARPC5L, ARVCF, ASB2, ASPA, ATAD3A, ATP2B4, AXIN1, B3GALT2, B3GALT6, BAX, BCL2L12, BDH1, BHMT2, BMERB1, BYSL, C12orf75, C3orf70, CACFD1, CACHD1, CALD1, CARM1, CAV1, CAV2, CAVIN1, CBX4, CCDC40, CCDC69, CCDC8, CFL2, CGREF1, CHRDL1, CLIP3, CLIP4, CLMB, CNN1, COL17A1, COL4A6, COLGALT1, CPED1, CPLX1, CSK, CSRP1, CTU1, CXCR2, CYP4B1, CYTH2, DAAM2, DAZAP1, DBNDD1, DBNDD2, DDX54, DENND1A, DENND2B, DHRS11, DMD, DNAJB5, DND1, DNMT3A, DNPH1, DPH2, DPYSL3, DRC11, DUOX1, DVL1, DXO, DYRK1B, EDNRA, EEF1E1, EEFSEC, EFEMP1, EFEMP2, EFNB1, EHD2, EIF3B, ENTR1, EPHA10, ETNK2, EVL, FAAP100, FAM107A, FAM50A, FAM89B, FARSB, FAT3, FAXDC2, FBRSL1, FBXO46, FERMT2, FEZ1, FLNA, FLNC, FRMD6, GAR1, GATA3, GATM, GCOM1, GDI1, GJA1, GNAL, GNAZ, GNL2, GPI, GPR87, GPRC5B, GRAMD1A, GSC, GSTM4, GTPBP3, HFE, HGH1, HIF3A, HNRNPAB, HOMER3, HOXD13, HPCAL1, HPN, HSPB8, ICA1, ID4, IGSF1, INPPL1, IPO4, IRAG1, ITGB3, ITPRIPL1, JAZF1, JPH4, KANK2, KAT2A, KCNAB1, KCNB1, KCNJ8, KCNMA1, KCNMB1, KCNMB3, KIAA1614, KIF9, KRT23, KRT5, KY, L3MBTL4, LETM1, LGR6, LMO3, LMOD1, LONRF3, LPAR1, LPCAT1, LRFN1, LRP1B, LRRC45, LRRC56, LURAP1, MAL, MAMDC2, MAMLD1, MAN2B1, MAP1A, MARCKSL1, MAST2, MAZ, MCC, MEIS1, MEIS2, METAP1D, METTL1, MEX3D, MON1A, MPP2, MRPL41, MRPS25, MSH5, MSI1, MSRB3, MXRA7, MYH11, MYLK, MYOCD, MYOF, NAA60, NCAM1, NCDN, NCLN, NCS1, NECAB1, NEXN, NFKB2, NKAPL, NLE1, NME1, NOC2L, NOP16, NOP56, NPRL3, NR2F6, NSUN5, NT5E, NYNRIN, OGFR, P3H1, PAK3, PAK5, PALLD, PARVB, PCDH7, PCED1A, PCGF3, PCP4L1, PCSK6, PDAP1, PDCD2L, PDCD5, PDXP, PDZRN4, PGAP4, PGF, PGM5, PGR, PHETA1, PKN1, PKP3, PLBD1, PLEKHA2, PLP2, PLPPR2, PMM2, PMPCA, POLD2, POLR2H, PPAN, PPARGC1A, PPM1G, PPP1R12B, PPP1R3C, PRICKLE2, PRKCB, PRKG1, PSMG4, PUS1, PWP2, PYCR1, QSOX2, QTRT1, RAB11FIP3, RAB3D, RAB9B, RADX, RANBP17, RASL12, RBFOX3, RBMS3, RBPMS, REPIN1, RGN, RGS7BP, RHBDL3, RND2, RND3, ROR2, RPP40, RPUSD1, RRP1, RRP12, RRP9, RSAD1, RTN4RL2, S100A14, SAMD10, SAMD12, SBK1, SCARA3, SCN2B, SCRIB, SEC23A, SEMA3A, SEMA6D, SFXN4, SLC16A5, SLC19A1, SLC25A22, SLC25A33, SLC25A45, SLC26A6, SLC27A4, SLC39A3, SLC47A1, SLC4A5, SLC8A1, SLCO3A1, SLMAP, SMARCA4, SMOC1, SNAPC4, SNCG, SNRNP70, SNRPA, SNRPF, SORBS1, SOX12, SPON1, SRD5A2, SRM, ST6GALNAC2, STAC, STK32C, STOX2, SVIL, SYNM, SYNPO2, TCF7L1, TELO2, TIMP3, TINAGL1, TLCD1, TMEM108, TMEM120B, TMEM161A, TMEM184A, TMEM200B, TMEM201, TMEM250, TMEM35A, TMEM37, TMLHE, TNIP2, TNK2, TNS1, TOMM40, TOR2A, TP63, TPM1, TRIM11, TRIM36, TRMT1, TRMT2A, TRPM4, TSLP, TSPAN18, TSPAN2, TXN, UBALD1, UBXN10, ULK3, UQCC6, USF2, VARS1, VAV2, VCL, VWA5A, YPEL1, ZBTB17, ZMIZ2, ZMYND19, ZNF516, ZNF579, ZNF598, ZNF668, ZNF74, ZSCAN2

Column: ADVS-8-2101458-s005.xlsx-S_Table_7-Unnamed_3
Caption: top 1000 genes, but PSA and AR did have had a strong correlation (Table **S7**)  Supporting Table 7  Click here for additional data file
Genes (977): A2M, ABCC4, ABHD12, ABHD2, ACACA, ACAD8, ACADVL, ACLY, ACP3, ACSL1, ACSL3, ACSL5, ACSM1, ACTA1, ACTA2, ACTG1, ACTG2, ACTN2, ACTN4, ADAM9, ADAMTS1, ADAR, ADGRF5, ADI1, ADIRF, AEBP1, AFDN, AFF3, AGR2, AGRN, AGT, AHCY, AHNAK, AIDA, AKR1B1, AKT1, ALCAM, ALDH1A1, ALDH1A3, ALDOA, ALOX15B, AMACR, AMD1, AMOTL1, ANKH, ANO7, ANPEP, ANTXR2, ANXA11, ANXA2, ANXA5, AP1B1, AP2M1, APLP2, APOD, APOE, APP, APRT, AQP2, AQP3, ARCN1, ARF1, ARF4, ARFGAP3, ARFGEF3, ARG2, ARHGDIA, ARL6IP1, ARL6IP5, ASAH1, ATF3, ATF4, ATP11B, ATP1A1, ATP2A2, ATP2C1, ATP5F1A, ATP5F1B, ATP5F1E, ATP5MC2, ATP6AP1, ATP6V0E2, ATP6V1G1, AZGP1, AZIN1, B2M, BAIAP2, BASP1, BBOX1, BCAM, BCAP31, BGN, BHLHE40, BLTP2, BMPR1B, BRD2, BSG, BTF3, BTG2, C1orf115, C1orf116, C2orf72, C3, C4A, CA3, CALCOCO1, CALD1, CALM1, CALM2, CALM3, CALR, CAMK2N1, CAMKK2, CANT1, CANX, CAPNS1, CAPRIN1, CAVIN1, CCDC122, CCN1, CCN2, CCND1, CCNG1, CCNG2, CCNI, CCT3, CCT7, CD151, CD164, CD177, CD24, CD276, CD44, CD46, CD63, CD74, CD81, CD9, CD99, CDH1, CDK19, CDK5RAP3, CENPN, CERS2, CERS4, CFB, CFL1, CHD3, CHGA, CHPF, CHRNA2, CIB1, CIRBP, CKB, CKM, CLDN3, CLDN4, CLIC1, CLSTN1, CLTC, CLU, CMPK1, CNBP, CNDP2, CNN1, CNOT12, CNTNAP2, COL12A1, COL1A1, COL1A2, COL2A1, COL3A1, COL4A1, COL4A2, COL6A2, COL6A3, COL9A2, COPA, COPB1, COPB2, COPE, COPG1, CORO1B, COX4I1, COXFA4L3, CPD, CPE, CPNE3, CRAT, CREB3L1, CREB3L4, CRISP3, CRISPLD1, CRYAB, CSDE1, CSGALNACT1, CSNK1A1, CSRP1, CST1, CST3, CTDSP1, CTNNA1, CTNNB1, CTNND1, CTSB, CTSD, CTTN, CYB561, CYB561A3, CYP1B1, CYP2U1, CYP4F8, DAZAP2, DBI, DCN, DCXR, DDAH1, DDB1, DDOST, DDR1, DDX17, DDX5, DEFA5, DEGS1, DES, DHCR24, DHRS7, DLEC1, DMXL1, DNAH8, DNAJB1, DNAJC10, DNAJC3, DPP4, DPP7, DSG2, DSP, DSTN, DUS1L, DUSP1, DYNC1H1, ECE1, ECH1, ECHS1, ECPAS, EDF1, EEF1A1, EEF1A2, EEF1B2, EEF1D, EEF1G, EEF2, EFNB2, EGR1, EHF, EIF1, EIF2AK1, EIF2S3, EIF3A, EIF3B, EIF3CL, EIF3D, EIF3E, EIF3H, EIF3I, EIF3L, EIF4A1, EIF4A2, EIF4B, EIF4G1, EIF4G2, EIF5A, ELAPOR1, ELF3, ELL2, ELOVL5, EMC10, ENDOD1, ENO1, ENTPD5, ENTPD6, EPAS1, EPCAM, ERBB2, ERBB3, ERG, ERGIC1, ERGIC3, ERP29, ETV1, ETV4, ETV5, EXOC7, EZR, F3, F5, FAAH, FADS2, FAM120A, FAM174B, FAM3B, FASN, FAT1, FAU, FBLN1, FHL1, FKBP1A, FKBP4, FKBP5, FKBP8, FLNA, FLNB, FLNC, FMOD, FN1, FOLH1, FOS, FOSB, FOXA1, FSTL1, FTH1, FTL, FURIN, FXYD3, G3BP2, GAA, GABARAP, GADD45G, GALNT7, GANAB, GAPDH, GATA2, GCNT1, GDF15, GDI2, GFPT1, GGT1, GLB1L2, GLO1, GLUD1, GLUL, GNAS, GNB1, GNB2, GNMT, GOLGA4, GOLGB1, GOLM1, GOLM2, GOLPH3, GOT2, GP2, GPI, GPT2, GPX4, GREB1, GRINA, GRK2, GRN, GSN, GSTP1, GTF3C1, GUCY1A1, H1-0, H1-2, H2AC18, H2AC6, H2AJ, H2BC12, H2BC21, H3-3A, H3-3B, HDAC1, HDLBP, HEBP2, HERPUD1, HEXB, HID1, HINT1, HIPK2, HLA-A, HLA-B, HLA-C, HLA-DMB, HLA-DRA, HLA-E, HM13, HMG20B, HMGCS2, HMGN2, HNRNPA1, HNRNPA2B1, HNRNPC, HNRNPF, HNRNPK, HNRNPL, HNRNPU, HNRNPUL1, HOXB13, HPGD, HPN, HSD17B4, HSD17B6, HSP90AA1, HSP90AB1, HSP90B1, HSPA1A, HSPA1B, HSPA5, HSPA8, HSPA9, HSPB1, HSPB6, HSPD1, HSPG2, HUWE1, HYOU1, IDH1, IER2, IFI6, IFITM3, IGF1, IGF1R, IGF2, IGF2R, IGFBP2, IGFBP4, IGFBP5, IGFBP7, IL1R1, ILF3, IMPDH2, IQGAP2, IRAK1, IRS2, ISG15, ITGB1, ITM2B, ITM2C, IVD, JAG1, JUN, JUNB, JUND, JUP, KDELR1, KDELR2, KIAA0319L, KIF5B, KIF5C, KLHL41, KLK11, KLK2, KLK3, KLK4, KPNB1, KRT13, KRT15, KRT17, KRT18, KRT19, KRT5, KRT8, LAMB2, LAMC1, LAMP1, LAMP2, LAPTM4A, LARP1, LBH, LCN2, LCP1, LDHA, LDHB, LENG8, LGALS3BP, LIFR, LIPF, LMAN1, LMNA, LMOD1, LRATD1, LRBA, LRIG1, LRP1, LTAP1, LTBP4, LTF, LUM, LYZ, MACF1, MAGED1, MAGED2, MAL2, MAOA, MAOB, MARCKSL1, MATR3, MAZ, MB, MCCC2, MCL1, MDH2, MDK, MEAF6, MGP, MIA3, MIF, MIPEP, MKNK2, MLEC, MLF2, MLPH, MME, MMP7, MON1B, MPC2, MRFAP1, MSMB, MT1E, MT1G, MT2A, MUC6, MYBPC1, MYC, MYH11, MYH3, MYH7, MYH9, MYL1, MYL12B, MYL2, MYL6, MYL9, MYLK, MYO1C, MYO6, MZT2B, NACA, NAMPT, NANS, NAP1L1, NAPA, NBL1, NBR1, NCAPD3, NCOA4, NDRG1, NDRG3, NDUFA13, NEB, NECTIN2, NEDD4L, NEFH, NEO1, NET1, NFE2L1, NFIX, NHERF2, NHSL3, NIBAN1, NIBAN2, NIPAL3, NKX3-1, NME2, NME4, NONO, NOP53, NOTCH2, NPC2, NPDC1, NPM1, NPNT, NPY, NR4A1, NRAP, NRP1, NUCB1, NUCB2, NUCKS1, NUCLEOLIN, NUDT4, NUMA1, NUPR1, OAZ1, ODC1, OGT, OLFM4, OR51E1, OR51E2, ORM1, ORMDL3, OS9, P3H2, P4HB, PABPC1, PALLD, PARK7, PARM1, PATE1, PCBP1, PCBP2, PDCD4, PDIA3, PDIA4, PDIA6, PDK4, PDLIM5, PDXDC1, PEBP1, PEX10, PFDN5, PFN1, PGC, PGK1, PHB2, PI15, PIEZO1, PIGR, PIP, PKM, PKN1, PKP1, PLA2G2A, PLAT, PLEC, PLEKHH1, PLPP1, PLXNB2, PMEPA1, PNKD, POLR2A, PPDPF, PPIB, PPM1H, PPP1CB, PPP1R12B, PPP1R1B, PPP2R1A, PPP3CA, PRAC1, PRDX1, PRDX2, PRDX6, PRKAR1A, PRKCSH, PRKDC, PRPF8, PRRC2A, PRRC2B, PRSS8, PRUNE2, PSAP, PSCA, PSMD3, PTGDS, PTGES3, PTGS2, PTK7, PTMA, PTMS, PTN, PTOV1, PTP4A3, PTPA, PTPRF, PTPRN2, PYCR1, PYGB, RAB11A, RAB1B, RAB3D, RAB5B, RACK1, RAD21, RAD23B, RAMP1, RANBP2, RAP1GAP, RBM39, RBM47, RDH11, REEP5, REPS2, RERE, RGS5, RHOA, RHOB, RHOC, RHOU, RHPN2, RLN1, RNF157, RPL10, RPL10A, RPL11, RPL12, RPL13, RPL13A, RPL14, RPL15, RPL17, RPL18, RPL18A, RPL19, RPL22, RPL23, RPL23A, RPL24, RPL26, RPL27, RPL27A, RPL28, RPL29, RPL3, RPL30, RPL31, RPL32, RPL34, RPL35, RPL35A, RPL36, RPL37, RPL37A, RPL38, RPL4, RPL41, RPL5, RPL6, RPL7A, RPL8, RPL9, RPLP0, RPLP1, RPLP2, RPN1, RPN2, RPS10, RPS11, RPS12, RPS13, RPS14, RPS15, RPS15A, RPS16, RPS17, RPS18, RPS19, RPS2, RPS20, RPS21, RPS23, RPS24, RPS25, RPS27A, RPS29, RPS3, RPS3A, RPS4X, RPS4Y1, RPS5, RPS6, RPS7, RPS8, RPS9, RPSA, RPSA2, RRBP1, RTN4, SARAF, SAT1, SC5D, SCARB2, SCD, SCP2, SCUBE2, SDC4, SEC11C, SEC16A, SEC61A1, SEC62, SEL1L, SELENON, SELENOP, SELENOW, SEMA3C, SEMG1, SEMG2, SERBP1, SERF2, SERHL2, SERINC1, SERP1, SERPINA3, SERPINA5, SERPINB6, SET, SETD7, SF3B1, SFTPA2, SGK1, SGSM3, SH3RF1, SIK1, SKP1, SLC12A2, SLC1A5, SLC25A3, SLC25A39, SLC25A5, SLC25A6, SLC26A2, SLC2A12, SLC36A1, SLC39A6, SLC39A7, SLC44A4, SLC45A3, SLC4A4, SLC6A19, SLC7A8, SLPI, SMS, SND1, SNRNP200, SNRNP70, SNRPN, SOD2, SON, SORD, SORL1, SPARC, SPARCL1, SPDEF, SPINK1, SPINT1, SPINT2, SPOCK1, SPOCK2, SPON2, SPTBN1, SPTBN2, SQSTM1, SREBF1, SREBF2, SRP14, SRPRA, SRRM2, SRSF5, SRSF6, SSR1, SSR2, SSR3, SSR4, ST13, ST14, ST6GAL1, STAT1, STAT3, STEAP1, STEAP2, STEAP4, STK39, STT3A, SUN2, SURF4, SYNGR2, SYNM, SYNPO2, SYT7, SYTL1, TACSTD2, TAGLN, TARP, TBL1XR1, TBX3, TCAP, TCIM, TCP1, TFF3, TG, TGM2, TGM4, TGOLN2, THBS1, THRAP3, TIMP1, TIMP3, TKT, TLE5, TLN1, TM4SF1, TM7SF2, TM9SF2, TM9SF3, TMBIM1, TMBIM6, TMC5, TMED10, TMED2, TMED3, TMED9, TMEFF2, TMEM123, TMEM141, TMEM59, TMEM87A, TMPRSS2, TMSB10, TNFSF10, TNNC1, TNNI1, TNNT1, TNS1, TOMM20, TP53I11, TP53INP1, TPD52, TPI1, TPM1, TPM2, TPM3, TPM4, TPT1, TRAM1, TRIB1, TRIM28, TRPM4, TRPM8, TRPV6, TSC22D1, TSC22D3, TSPAN1, TSPAN13, TSPAN8, TTC3, TTN, TUBA1B, TUBB, TUBB4B, TUT7, TXNDC5, TXNIP, UAP1, UBA1, UBA52, UBB, UBC, UBE2J1, UGDH, UNC13B, UQCRB, UQCRQ, USP22, UTRN, VCP, VEGFA, VGLL3, VIM, VSTM2L, WDR6, WNT5A, XBP1, XPO6, XRCC5, XRCC6, YBX1, YWHAB, YWHAE, YWHAQ, YWHAZ, ZFP36, ZFP36L1, ZFP36L2, ZMIZ1, ZNF664, ZNF761
